Source: Rummagene, which extracts columns of genes from supplementary tables. Genes are given as human symbols even where the study used another organism, and not in the table's order.

Genes (423): ACTB, ACVR1, ACVR2A, ADAR, ADRB2, AGT, AGTR1, AHR, AKT1, AKT2, AKT3, ALAS1, AMD1, APC, ARAF, AREG, ARRB1, ATF1, ATF2, ATF3, AXIN1, B2M, BAD, BAMBI, BAX, BCL2A1, BCL2L1, BCL3, BCL9, BDNF, BIRC2, BIRC3, BIRC5, BMP1, BMP2, BMP4, BMP6, BMPER, BMPR1A, BMPR2, BRAF, BRCA1, CALM1, CALR, CASC3, CASP1, CASP8, CASP9, CCL2, CCL20, CCN1, CCN2, CCNA1, CCNA2, CCNB1, CCNB2, CCND1, CCND3, CCNE1, CCNE2, CD40, CDC25A, CDC42, CDK2, CDK4, CDK5, CDK6, CDKN1A, CDKN1B, CDKN2A, CDKN2B, CDKN2C, CDKN2D, CDX1, CEBPB, CFB, CFLAR, CGA, CHUK, COL1A1, COL1A2, COL3A1, CREB1, CREBBP, CREM, CRK, CSF1R, CSF2, CSN2, CSNK1A1, CSNK1D, CSNK2A1, CST3, CTBP1, CTBP2, CTF1, CTNNB1, CTNNBIP1, CTSD, CXCL8, CXCL9, CXXC4, DDIT3, DKK1, DLX2, DUSP1, DUSP14, DVL1, DVL2, E2F1, EDN1, EGFR, EGR1, EIF2AK2, EIF4B, EIF4E, EIF4EBP1, EIF4G1, ELK1, ELK4, EN1, ENO2, EP300, EPOR, ETS1, ETS2, F2R, FADD, FAS, FASN, FBXW2, FCGR1A, FGF2, FKBP1A, FN1, FOS, FOSL1, FOXO3, FST, FZD1, FZD2, FZD4, FZD5, FZD6, FZD7, FZD8, G6PD, GADD45A, GALR2, GBP1, GDF3, GDF5, GEM, GJA1, GRB10, GRB2, GREB1, GSK3A, GSK3B, GYS1, HHIP, HIPK2, HK2, HMBS, HMGA1, HMGB1, HMOX1, HOXA1, HPRT1, HRAS, HSF1, HSP90AA1, HSPA1A, HSPA4, HSPA5, HSPB1, HSPD1, HTR2B, ICAM1, ID1, ID2, IFNA1, IFNAR1, IFNGR1, IGF1R, IGFBP3, IGFBP4, IKBKB, IKBKE, IKBKG, IL12A, IL1A, IL1B, IL1R1, IL4R, IL6, IL6ST, ILK, INHBA, INSR, IRAK1, IRAK2, IRF1, IRF3, ITGB1, ITGB5, ITGB7, JAK1, JAK2, JAK3, KRAS, KREMEN1, KSR1, LAMTOR3, LDHA, LEF1, LRP5, LRP6, LTBP1, LTBP2, LTBP4, LTBR, MALT1, MAP2K1, MAP2K2, MAP2K3, MAP2K4, MAP2K6, MAP2K7, MAP3K1, MAP3K2, MAP3K3, MAP3K4, MAP3K7, MAP4K4, MAPK1, MAPK12, MAPK14, MAPK3, MAPK6, MAPK7, MAPK8, MAPK8IP2, MAPK8IP3, MAPK9, MAPKAPK2, MAPKAPK3, MDM2, MECOM, MEF2C, MIF, MMP3, MMP9, MST1, MTOR, MYC, MYD88, NAB2, NAIP, NCAM1, NF1, NFATC4, NFKB1, NFKBIA, NFRKB, NHERF1, NLK, NOD1, NR2C2, NR3C1, NR4A2, NRAS, NRIP1, OAS1, ODC1, OSM, PAK1, PCK2, PCNA, PDGFRA, PDK1, PDK2, PDPK1, PGK1, PIAS1, PIAS2, PIK3CA, PIK3R1, PIK3R2, PITX2, PLAT, PLAU, PMAIP1, PMEPA1, POLR2A, PORCN, PPARA, PPARG, PPIA, PPP1R15A, PPP2CA, PPP2R1A, PRDX6, PRKAR1A, PRKCA, PRKCE, PRKCZ, PRKRA, PTCH1, PTEN, PTGS2, PTK2, PTPN1, PYGO1, RAC1, RAF1, RASA1, RB1, RBBP8, RBL2, REL, RELA, RELB, RGS2, RHEB, RHOA, RHOU, RIPK1, RIPK2, RPL19, RPLP0, RPS6KA1, RPS6KB1, RUNX1, S100A12, S100A6, S1PR2, S1PR3, SARM1, SCG2, SENP2, SERPINE1, SFRP1, SH2B1, SHC1, SLC20A1, SLC44A2, SMAD1, SMAD2, SMAD3, SMAD4, SMAD5, SMURF1, SOCS1, SOCS2, SOCS3, SOCS4, SOCS5, SOD2, SOS1, SP1, SRC, SRF, STAT1, STAT2, STAT3, STAT5A, STAT5B, STAT6, TAB1, TBK1, TBP, TCF7L1, TERT, TFRC, TGFB1, TGFB1I1, TGFB2, TGFB3, TGFBI, TGFBR1, TGFBR2, TGFBR3, TGFBRAP1, TGIF1, THBS1, TICAM1, TICAM2, TLE1, TLE5, TLR3, TLR4, TLR6, TMED4, TNF, TNFAIP3, TNFRSF10B, TNFRSF1A, TP53, TP53I3, TRADD, TRAF6, TRIM13, TRIM25, TSC1, TYK2, UBE2N, UBE2V1, UCP1, USF1, VCAM1, VCL, VEGFA, WASL, WNT16, WNT3, WNT5A, WNT5B, WNT9A, WSB1, YWHAH, YWHAZ, YY1
Column: NIHMS33706-supplement-5.xlsx-Sheet1-SampleName; NIHMS33706-supplement-5.xlsx-Sheet1-Unnamed_6; NIHMS33706-supplement-5.xlsx-Sheet1-Unnamed_12; NIHMS33706-supplement-5.xlsx-Sheet1-Unnamed_18; NIHMS33706-supplement-6.xlsx-Sheet1-SampleName; and 3 more
Caption: showed concordant changes in expression by real time qPCR or expression profiling (Table 1, **S3**)

Genes (43): CBX3, CCT4, CCT5, CDKN3, CKS2, COPB2, CRIP2, EIF4A3, FAP, G3BP1, HDAC1, HNRNPA2B1, HSPD1, ILF2, KPNA2, MANF, MCM3, MRPL3, NCBP2, NME1, NONO, NUP205, PAFAH1B3, PAICS, PCLAF, PLK1, PPP2R5C, PRDX4, PTMA, RBM4, RFC4, SDHC, SMARCA4, SNRPE, SNRPF, SSBP1, SSR1, TGIF1, TOP2A, TPX2, TRAF4, TUBB, UBE2S
Column: NIHMS33706-supplement-7.xlsx-Sheet1-Neoplastic_transformation
Caption: of these were down-regulated and 10 were up-regulated upon growth arrest (Table 2 and **S5**)

Genes (50): ADRM1, BIRC5, CCNA2, CCNB1, CCT6A, CDC20, CDC6, CDKN3, CEBPG, CENPA, CKS1B, CKS2, DLGAP5, EZH2, FOXM1, GAS6, GGH, GPSM2, H2AX, H2AZ1, HMGB2, IFI30, ILF2, KIF14, KIF23, KIF2C, KPNA2, MAD2L1, MCM2, MCM3, MCM6, MELK, MYBL2, NME1, NUDT1, PCLAF, PRDX4, PSMB7, PSMD14, RAD21, RFC4, RPA3, SSBP1, TAP1, TOP2A, TRIP13, TUBB, UBE2C, UBE2S, YBX1
Column: NIHMS33706-supplement-7.xlsx-Sheet1-Undifferentiated_cancer
Caption: of these were down-regulated and 10 were up-regulated upon growth arrest (Table 2 and **S5**)

Genes (89): AHCTF1, AKR1C1, AMACR, ANGPT1, APOD, ASPH, BACE1, BAX, BCL2L1, BLNK, BMI1, BMP2, BRCA2, C3, CCL2, CCL20, CD44, CD83, CDKN1A, CEBPD, CFLAR, CREB3, CSF1, CSF2, CTSB, DCTN4, DPYD, EBI3, EGFR, ERBB2, ERVW-1, F11R, F8, FAS, FN1, FTH1, GAD1, GCLC, GSTP1, HMGN1, HMOX1, HOXA9, IER2, IL15, IL1A, IL1B, IL32, IL6, IRF1, KITLG, KRT15, LAMB2, LGALS3, LIPG, MYC, MYLK, NFKBIE, NFKBIZ, NR3C1, NRG1, NUAK2, PAFAH2, PENK, PGK1, PIM1, PLK3, PPP5C, PTEN, RACK1, S100A10, SH3BGRL, SLC11A2, SOD2, SPP1, ST6GAL1, TAP1, TAPBP, TFEC, TGM2, TNC, TNFAIP3, TNFSF13B, TNIP1, TWIST1, UBE2M, UCP2, VEGFC, VPS53, YY1
Column: NIHMS33706-supplement-8.xlsx-Sheet1-Symbol
Caption: to be differentially expressed: 65 were up-regulated and 26 were down-regulated (Table 3 and **S6**)

Genes (8): AKR1C1, BMP2, IL1A, IL1B, IL32, IL6, SOD2, TNFAIP3
Column: ukmss-33706.nxml--Unnamed_0
Caption: targets were found to be differentially expressed: 65 were up-regulated and 26 were down-regulated (**Table 3**)  NF-κB targets.Top 12 up-regulated NF-κB targets upon senescence and after complementationIL1AIL1BBMP2SOD240118IL6AKR1C1TNFAIP3IL32

Genes (1855): AACS, AAMDC, ABAT, ABCA13, ABCA2, ABCA6, ABCA8, ABCB5, ABCC10, ABCG2, ABHD12, ABHD14A, ABHD14B, ABHD4, ABHD6, ABI1, ABI3BP, ABLIM1, ABLIM3, ABTB2, ABTB3, ACAA1, ACAT1, ACCS, ACO1, ACOT7, ACOX1, ACP5, ACSF2, ACSS2, ACVR1C, ACYP2, ADAM10, ADAM21, ADAM23, ADAM9, ADAMTS12, ADAMTS2, ADAMTS7, ADAMTSL1, ADAMTSL4, ADAP1, ADCY6, ADGRG2, ADI1, ADIRF, ADM, ADSS1, AFF1, AGBL5, AGGF1, AGRN, AGTRAP, AHCYL2, AHI1, AHNAK2, AIG1, AK1, AK3, AK5, AKAP9, AKIP1, AKR1B1, AKR1B10, AKR1C1, AKR1C2, AKR1C3, AKR7A3, ALCAM, ALDH4A1, ALDOA, ALG2, ALKBH6, AMACR, AMPD3, ANGPT1, ANGPTL2, ANGPTL4, ANK1, ANKRA2, ANKRD10, ANKRD29, ANKRD34A, ANKRD37, ANKRD42, ANKRD46, ANKRD55, ANKRD6, ANO10, ANTXR1, ANXA4, ANXA5, AOX1, AP1S1, AP3M2, AP4M1, AP5M1, AP5Z1, APAF1, APBB2, APH1B, APLP1, APLP2, APMAP, APOBEC3C, APOD, APOL2, APOL6, APP, APTX, AQP11, ARF3, ARF4, ARFGEF3, ARHGAP20, ARHGAP22, ARHGAP24, ARHGAP29, ARHGAP6, ARHGEF3, ARID5B, ARL1, ARL14EP, ARL6IP5, ARMC9, ARMCX1, ARMCX3, ARMCX5, ARMH4, ARPC1B, ARRDC4, ARSA, ARSB, ARSD, ARSK, ASAH1, ASAP1, ASCC3, ASPA, ASPH, ASPHD1, ASPN, ASTN2, ATF6B, ATG4A, ATG4B, ATL1, ATOSA, ATOSB, ATOX1, ATP10D, ATP13A3, ATP2B1, ATP2B4, ATP2C1, ATP5IF1, ATP5MC3, ATP5MG, ATP5PD, ATP6AP1, ATP6AP2, ATP6V0B, ATP6V0D1, ATP6V0D2, ATP6V0E1, ATP6V1E1, ATP6V1G1, ATP6V1G2, ATP8B4, ATP9A, ATRX, ATXN10, AZIN1, B3GAT3, B3GNT2, B4GALNT1, B4GALT1, B4GALT7, BABAM2, BACE2, BAIAP2L1, BAMBI, BANK1, BAX, BBLN, BBS1, BBS12, BBS9, BCAP31, BCAS3, BCHE, BCL10, BCL2L1, BCL2L13, BCL6, BCLAF3, BCR, BDH2, BECN1, BEST1, BET1, BHLHE40, BID, BIRC3, BLCAP, BLNK, BLOC1S2, BMP2, BNIP3L, BOD1L1, BORCS7, BSCL2, BTBD8, BTD, BTG2, BTN3A1, C11orf24, C11orf87, C14orf119, C18orf32, C1GALT1C1, C1QTNF1, C1orf122, C1orf50, C2CD3, C3, C5orf46, C6orf120, C6orf89, CA9, CABLES1, CABYR, CACHD1, CACNA2D1, CALCOCO1, CALCOCO2, CALR, CALU, CAMK2D, CAMKMT, CAP2, CARD6, CASK, CASP1, CASP3, CAT, CAVIN2, CBLB, CBLN3, CBX6, CCDC122, CCDC148, CCDC149, CCDC32, CCDC90B, CCDC92, CCDC93, CCDC9B, CCL2, CCL20, CCL26, CCNDBP1, CCNE1, CCNG1, CCPG1, CCS, CD151, CD200, CD24, CD36, CD46, CD47, CD59, CD63, CD68, CD81, CD82, CD83, CDADC1, CDC14B, CDC50A, CDH10, CDH11, CDH18, CDH6, CDIP1, CDK2AP1, CDKN1A, CDKN2A, CDS1, CEACAM1, CEBPB, CEBPD, CEL, CEMIP2, CEP19, CERCAM, CERS3, CERT1, CES2, CETN2, CFAP58, CFLAR, CHD6, CHPF, CHPF2, CHST11, CHURC1, CIB1, CIRBP, CKAP4, CLCA2, CLDN1, CLEC11A, CLIC4, CLIP3, CLIP4, CLK3, CLN5, CLN8, CLPTM1L, CLTRN, CLU, CMBL, CMPK1, CNEP1R1, CNIH3, CNNM2, CNPY3, CNTN3, COBLL1, COG6, COL13A1, COL4A4, COL4A5, COL8A1, COLGALT1, COMMD6, COMT, COP1, COPZ2, COQ10B, CORO1B, COX14, COX19, COXFA4L3, CPA4, CPD, CPE, CPEB2, CPED1, CPLANE1, CPQ, CPXM2, CREB3, CREBRF, CREG1, CRELD2, CRIP2, CROT, CRTAP, CRYAB, CSF1, CSF2, CSF2RB, CSGALNACT1, CSGALNACT2, CSMD3, CSNK1A1, CSNK1D, CST3, CSTA, CSTB, CSTF3, CT55, CTBS, CTF1, CTH, CTSB, CTSD, CTSF, CTSK, CTSZ, CTTN, CTTNBP2NL, CUEDC1, CUL4B, CUTA, CUX1, CYB561A3, CYB561D2, CYB5A, CYB5D2, CYB5R1, CYBRD1, CYFIP2, CYLD, CYP26B1, CYP2U1, CYP3A4, CYP3A7, CYP51A1, CYSTM1, CYTIP, DAB2, DAD1, DAPK1, DAW1, DBNDD1, DCAF17, DCAF5, DCAKD, DCBLD2, DCLK1, DCN, DCP1B, DCTN1, DCTN5, DCUN1D3, DDB2, DDIT3, DDR1, DDR2, DDT, DDX49, DDX60L, DEDD2, DEGS1, DEMA1, DENND10, DEPDC7, DEPP1, DEPTOR, DEXI, DGAT2, DGKA, DGKG, DGKH, DHCR7, DHDDS, DHRS1, DHRS2, DHRS3, DHRS7, DHRSX, DIPK2A, DISP1, DKK3, DLG1, DMD, DMPK, DMXL2, DNAAF9, DNAH3, DNAH5, DNAI3, DNAI4, DNAJB1, DNAJB4, DNAJB9, DNAJC16, DNAJC21, DNAJC3, DNAJC30, DNAJC4, DNASE1, DNASE1L1, DNASE2, DOCK1, DOCK7, DOK5, DOP1A, DORIP1, DPM3, DPP7, DPYSL4, DRAM1, DRAM2, DRAXIN, DSE, DSEL, DTNA, DTWD1, DUSP22, DUSP28, DUSP6, DYNC1H1, DYNC1I1, DYNC1LI2, DYNLL1, DYNLT3, DYRK3, DZIP1, E2F7, EBI3, ECE1, EDA2R, EDEM2, EDEM3, EDF1, EDNRA, EEF1A1, EFCAB14, EFEMP2, EIF1B, EIF4A2, EIF4G3, ELAPOR2, ELL2, ELL3, ELMO2, ELMOD1, ELOVL7, EMC3, EML2, ENC1, ENDOD1, ENPP4, ENPP5, EPAS1, EPB41L1, EPB41L4B, EPDR1, EPG5, EPHX1, EPHX4, EPS8L2, ERAP2, ERBB2, ERCC5, ERCC6, ERG28, ERGIC1, ERLEC1, ERMN, ERO1A, ERP44, ERVW-1, ESM1, ETFB, ETHE1, ETNK1, ETV7, EVC, EVI5, EXOC2, EXOC4, EXOC6B, EXT1, EXT2, F11R, F8, FABP4, FADS2, FADS3, FAH, FAM110B, FAM114A1, FAM117A, FAM13C, FAM167B, FAM171B, FAM174A, FAM219A, FAM219B, FAM221A, FAM229B, FAM3C, FAM89B, FAM8A1, FANK1, FAP, FAS, FAXDC2, FBH1, FBN1, FBN2, FBXL16, FBXL2, FBXO11, FBXO2, FBXO22, FBXO32, FBXO9, FBXW7, FCRLA, FDFT1, FDPS, FDXR, FEZ1, FGD2, FGF2, FGGY, FGL2, FICD, FIG4, FILIP1L, FKBP1A, FKBP7, FLNC, FLRT2, FLRT3, FN1, FOLR3, FOXP2, FRRS1L, FRY, FTH1, FTL, FUCA1, FYN, FYRD1, FZD4, GABARAP, GABARAPL1, GABARAPL2, GABBR1, GAD1, GADD45A, GALNS, GALNT1, GALNT10, GALNT11, GALNT15, GALNT16, GALNT5, GALNT7, GAMT, GAS6, GATD3, GBA1, GBP3, GCC1, GCH1, GCLC, GCNT3, GDF15, GEMIN8, GFPT1, GGH, GGT7, GHR, GID4, GIPC2, GIT2, GLA, GLB1, GLG1, GLIPR1, GLMP, GLRB, GLRX, GLS, GM2A, GMPPA, GNAI1, GNB1L, GNPTAB, GNPTG, GNS, GOLGA5, GOLM2, GOPC, GOSR2, GPAA1, GPC1, GPI, GPR107, GPR108, GPR137B, GPR155, GPR180, GPR87, GPRASP2, GPRC5B, GPX1, GRAMD2B, GRB14, GREB1, GREB1L, GRIA3, GRIK2, GRN, GSAP, GSDMB, GSDME, GSKIP, GSN, GSTA4, GSTK1, GSTM3, GSTP1, GTF2I, GUK1, H2AC18, H2AJ, H2BC21, H2BC5, H4C14, H4C8, HADHB, HAGH, HAPLN1, HAPSTR1, HAS3, HBA1, HBP1, HCCS, HDAC4, HDX, HEBP1, HECTD3, HECTD4, HECW2, HELZ2, HEPH, HERC4, HERPUD1, HEXB, HFE, HGSNAT, HHEX, HINT1, HIPK2, HK2, HLA-DMA, HLA-E, HM13, HMCN1, HMGCL, HMOX1, HNRNPC, HOOK2, HS2ST1, HSD11B1, HSD11B1L, HSD17B1, HSD17B12, HSD17B6, HSDL2, HSPA12A, HSPA1A, HSPA1B, HSPA4, HSPA4L, HSPA5, HSPB6, HSPB8, HSPG2, HUWE1, HYAL3, IBSP, ICAM3, IDH1, IDI1, IDS, IDUA, IFFO1, IFI27L1, IFI30, IFIH1, IFIT2, IFNAR1, IGF2BP3, IGF2R, IGFBP4, IGFBP5, IGSF8, IKBKB, IKZF2, IL13RA1, IL13RA2, IL15, IL15RA, IL1A, IL1B, IL32, IL33, IL6, IL6ST, ING4, INKA2, INPP5D, INVS, IPO13, IRAG1, IRF1, IRF2BPL, ISCU, ISG15, ITFG1, ITGA1, ITGA11, ITGA2, ITGA3, ITGA4, ITGA5, ITGB5, ITGBL1, ITM2B, ITPR1, ITSN1, IVD, IVL, IVNS1ABP, JAG1, JAK1, JAM3, JCAD, JHY, KANK1, KCNC4, KCND2, KCNJ2, KCNK6, KCNMA1, KCTD11, KCTD12, KCTD16, KCTD20, KCTD21, KCTD4, KDELR3, KDSR, KIAA0232, KIAA0753, KIAA0930, KIAA1217, KIF3C, KIFC2, KITLG, KLHDC8B, KLHL24, KLHL27, KLHL29, KLHL3, KLHL7, KRT15, KRT33A, KRT34, KRTAP1-1, KRTAP1-3, KRTAP1-5, KRTAP2-4, KRTAP3-2, KRTAP4-12, KRTAP7-1, KRTAP9-9, KYAT1, LACC1, LACTB, LAMA3, LAMA4, LAMB1, LAMB2, LAMC1, LAMP1, LAMP2, LAPTM4A, LARP6, LAYN, LCE1B, LDAF1, LDLR, LETM2, LGR4, LHFPL2, LHFPL6, LIF, LIMK2, LIN37, LIPA, LIPG, LIPH, LITAF, LMBR1L, LMBRD1, LMBRD2, LMCD1, LMF1, LNPEP, LNPK, LOX, LOXL4, LPAR2, LPIN1, LPIN2, LRATD1, LRP1, LRP10, LRP5, LRPAP1, LRRC17, LRRC25, LRRC32, LRRC41, LRRC8A, LSS, LTBP2, LTBP3, LUZP1, LY96, LYN, LYNX1, LYPLA2, LYPLAL1, LYRM1, LYSMD3, LYSMD4, LYST, LZTFL1, LZTR1, LZTS2, MAB21L1, MACF1, MACIR, MAGED4B, MAGT1, MAMDC2, MAN1A1, MAN1B1, MAN1C1, MAN2A1, MAN2B2, MANBA, MANF, MAP1A, MAP1B, MAP1LC3A, MAP1LC3B, MAP1LC3B2, MAP2, MAP3K8, MAPK11, MAPK12, MAPKAP1, MAPRE2, MAPRE3, MAST4, MBOAT2, MBOAT7, MCC, MCCC1, MCFD2, MCTP1, MDGA1, MDH2, MDM2, ME1, MED31, MELTF, METRN, METTL8, MFAP1, MFAP5, MFGE8, MFSD1, MFSD11, MFSD12, MFSD8, MGAM, MGARP, MGAT1, MGAT2, MGAT4B, MIB2, MICA, MICAL1, MICALL2, MICU3, MID1, MIER2, MIMS2, MINDY2, MKLN1, MLEC, MLYCD, MMAA, MMD, MME, MMP10, MMP12, MMP19, MOAP1, MOB3C, MOSPD1, MOV10, MOXD1, MPC2, MPDZ, MPZ, MPZL1, MR1, MRAP2, MRPL36, MRPS21, MRPS6, MSMO1, MSRB2, MSX1, MT1F, MT1G, MT1H, MT1X, MTAP, MTCH2, MTFR1L, MTSS1, MVP, MXD1, MXD4, MXRA7, MYDGF, MYL5, MYLK, MYO10, MYORG, MYOZ2, N4BP2L2, NAB1, NABP1, NADSYN1, NAGK, NALCN, NAMPT, NAPB, NAPEPLD, NAT1, NAT9, NBEAL1, NBR1, NCBP2, NCOA4, NCS1, NCSTN, NDNF, NDRG1, NDRG3, NDST2, NDUFA11, NDUFA3, NDUFB1, NDUFB2, NECAB3, NEFH, NEFL, NEK10, NENF, NEU1, NFASC, NFAT5, NFE2L1, NFKBIE, NFKBIZ, NHLRC3, NIBAN1, NICN1, NINJ1, NIPAL2, NIPAL3, NLRP10, NME3, NME4, NMT2, NOL4L, NOMO2, NOMO3, NOP10, NPAS2, NPDC1, NPR2, NR1H4, NR3C2, NRBF2, NRCAM, NRG1, NRN1, NSD3, NSDHL, NSG1, NT5C2, NTN4, NTNG1, NUAK2, NUDT9, NUMB, NUPR1, ODF2L, OGA, OMG, OPTN, OR1F1, ORAI3, ORMDL2, ORMDL3, OSBPL2, OSBPL3, OSBPL8, OSER1, OSR1, OSR2, OSTM1, OTUB2, P2RX4, P2RX5, P2RX6, P4HA3, P4HB, P4HTM, PACS2, PAFAH2, PAM, PAMR1, PANK1, PAPPA, PAPSS1, PAQR8, PARD6G, PARP14, PARP3, PBLD, PBXIP1, PCBD1, PCBP4, PCDH7, PCDHB15, PCGF3, PCNX2, PCSK5, PCYOX1, PCYOX1L, PCYT1A, PCYT2, PDE1A, PDE1C, PDE4C, PDE4DIP, PDE5A, PDE8A, PDGFD, PDIA3, PDIA5, PDK2, PDLIM4, PERP, PFKFB4, PFKL, PGAP6, PGBD3, PGD, PGK1, PGM2L1, PGPEP1, PHF1, PHF11, PHF21A, PHLDA1, PHLDA3, PHPT1, PHTF1, PI4K2A, PIDD1, PIGG, PIGV, PIK3C2A, PIK3C3, PIK3IP1, PIK3R2, PIK3R3, PIN4, PINK1, PIP5K1C, PITPNC1, PJA1, PKIA, PLA2G12A, PLA2G15, PLA2G4A, PLA2G4C, PLA2R1, PLAAT3, PLAT, PLAUR, PLCB1, PLCB4, PLD3, PLD5, PLEKHA1, PLEKHA8, PLEKHH2, PLEKHM1, PLIN2, PLIN3, PLK3, PLPP1, PLPP4, PLPP5, PLPP7, PLRG1, PLSCR3, PLSCR4, PLTP, PLXDC2, PLXNA3, PLXNB1, PLXNB3, PMAIP1, PMEPA1, PMF1, PML, PMM1, PMS1, PNKD, PNPLA6, PNPO, PODNL1, POGLUT1, POLD4, POLH, POLI, POLR2L, POMGNT1, PON2, POPDC1, POPDC2, PPARA, PPFIBP1, PPIB, PPM1D, PPM1J, PPM1K, PPM1M, PPP1R21, PPP1R7, PPP2R5B, PPP4R4, PRAF2, PRDX4, PRDX5, PRDX6, PREPL, PRICKLE1, PRICKLE2, PRKAA1, PRKCH, PRKG1, PRKX, PRNP, PROCR, PRRT1, PRSS12, PRUNE2, PSAP, PSG1, PSG2, PSG3, PSG4, PSG5, PSG6, PSG7, PSG9, PSORS1C1, PSTPIP2, PTGER3, PTK2, PTPN22, PTPN4, PTPRB, PTPRM, PTPRO, PTPRR, PTTG1IP, PVR, PWWP2A, PXDNL, PYROXD2, QPRT, QSOX1, QTGAL, RAB11A, RAB13, RAB1A, RAB27B, RAB3A, RAB3D, RAB40B, RAB4B, RAB5IF, RAB6A, RAB6B, RAB7A, RAB8B, RAB9B, RABAC1, RABGAP1L, RAC2, RAD51B, RALGDS, RAP2B, RARB, RASGRF2, RASSF7, RBCK1, RBKS, RBM24, RBM4B, RC3H2, RCAN1, RCBTB1, RCBTB2, RCN1, RCN3, RDH10, RDH5, REEP3, REEP5, RELCH, RER1, RETSAT, RFK, RFNG, RFX5, RGS17, RGS2, RGS3, RGS4, RGS5, RGS7, RGS7BP, RHBDD1, RHBDF1, RHBDF2, RHOBTB1, RHOQ, RIC1, RIGI, RIT1, RLIG1, RMDN2, RNASE7, RNASEK, RNASET2, RND3, RNF103, RNF11, RNF128, RNF14, RNF141, RNF146, RNF213, RNPC3, ROR1, RORA, RPL10, RPL37, RPS27L, RRAD, RRAGB, RRAS2, RRM2B, RSPH3, RSPO3, RSRP1, RSU1, RTL5, RTL8C, RTN1, RUFY3, RUNX1, RWDD2A, S100A13, S100A7, SAMD3, SAMD9L, SAP18, SAR1A, SARAF, SAXO2, SBSN, SC5D, SCAMP1, SCARB2, SCD, SCD5, SCGB2A1, SCN2A, SCN4B, SCOC, SCP2, SCPEP1, SDCBP, SDCCAG8, SDF4, SDHC, SEC14L2, SEC22A, SEC22B, SEC31A, SEL1L, SELENOM, SELENOT, SELENOW, SELPLG, SEMA3E, SEPTIN11, SERF2, SERGEF, SERINC1, SERINC3, SERP1, SERPINA9, SERPINB7, SERPING1, SESN1, SETD3, SETD7, SFRP1, SFRP4, SGIP1, SGMS2, SGSM3, SGTB, SH3BGR, SH3BGRL, SH3BGRL3, SH3GLB1, SH3KBP1, SH3PXD2A, SH3TC2, SHC1, SHC4, SHFL, SHISA4, SIAE, SIDT2, SIL1, SIN3B, SIPA1L1, SIRT5, SLC11A2, SLC12A4, SLC14A1, SLC16A2, SLC16A3, SLC16A4, SLC17A5, SLC1A1, SLC22A15, SLC22A17, SLC22A23, SLC22A4, SLC22A5, SLC25A1, SLC25A20, SLC25A45, SLC25A46, SLC25A51, SLC2A12, SLC2A13, SLC2A14, SLC2A3, SLC30A5, SLC31A2, SLC33A2, SLC35A1, SLC35A3, SLC35B2, SLC35B3, SLC35E1, SLC35E3, SLC35F5, SLC38A10, SLC38A9, SLC39A11, SLC3A1, SLC40A1, SLC41A2, SLC41A3, SLC45A1, SLC46A1, SLC46A3, SLC5A3, SLC67A1, SLC75A1, SLC7A8, SLC9A1, SLC9A7, SLC9B2, SLFN12, SLFN5, SMCO3, SMIM3, SMPD1, SMURF2, SMYD3, SNAP23, SNCA, SNPH, SNRK, SNX1, SNX18, SNX19, SNX25, SNX29, SNX3, SNX6, SNX7, SOCS1, SOD2, SP100, SP110, SP140L, SPAG16, SPAG9, SPART, SPATA18, SPATA2, SPATA7, SPG7, SPP1, SPPL2A, SPPL2B, SPR, SQOR, SQSTM1, SRD5A1, SRD5A3, SRP14, SRPRB, SRPX, SSR1, ST13, ST3GAL5, ST3GAL6, ST6GAL1, ST7L, STARD10, STARD4, STAT1, STAT2, STEAP1, STEAP2, STK10, STK11, STK17A, STK38, STK38L, STOM, STOX2, STRIP2, STS, STX12, STX4, STX6, STXBP1, SUCNR1, SUCO, SUGCT, SULF2, SULT1A1, SUMF1, SUMF2, SURF1, SUSD1, SUSD6, SVEP1, SVIL, SYNE1, SYNGR2, SYNJ1, SYNPO2, SYT16, SYTL4, TAF13, TAF7, TALDO1, TANGO2, TAOK2, TAP1, TAPBP, TAX1BP1, TBC1D1, TBC1D10A, TBC1D16, TBC1D24, TBC1D2B, TBC1D32, TBC1D9, TCAIM, TCEAL3, TCEAL8, TCEAL9, TCIRG1, TCTA, TCTN1, TCTN3, TECPR2, TENM4, TENT5C, TESK1, TFEC, TFPI, TGFA, TGFB2, TGFBR2, TGIF1, TGM2, THAP8, THBS3, THY1, TIGAR, TIMM10B, TIMP1, TINF2, TK2, TKT, TLCD1, TLCD5, TLL2, TLR3, TM2D1, TM2D3, TM7SF2, TM9SF1, TM9SF4, TMBIM1, TMBIM4, TMCC1, TMED3, TMED4, TMED5, TMEFF2, TMEM106C, TMEM120A, TMEM132A, TMEM135, TMEM140, TMEM150A, TMEM154, TMEM161A, TMEM167A, TMEM167B, TMEM171, TMEM179B, TMEM187, TMEM217, TMEM219, TMEM229B, TMEM230, TMEM243, TMEM245, TMEM248, TMEM255A, TMEM35A, TMEM38A, TMEM47, TMEM50B, TMEM68, TMEM9B, TMOD1, TMOD2, TNFAIP1, TNFAIP3, TNFAIP8, TNFRSF10A, TNFRSF10B, TNFRSF10D, TNFRSF14, TNFRSF25, TNFSF13B, TNFSF4, TNIP1, TNPO1, TNS1, TNS3, TOB1, TOLLIP, TOM1L2, TOMM7, TP53I3, TP53INP1, TP53INP2, TPBG, TPCN1, TPGS2, TPM2, TPP1, TPRG1, TPRG1L, TPST1, TPST2, TPT1, TRADD, TRAF4, TRAM1, TRAPPC1, TRAPPC2, TRHDE, TRIAP1, TRIB2, TRIM13, TRIM2, TRIM23, TRIM34, TRIM35, TRIM38, TRIM4, TRIM45, TRIM5, TRIM52, TRNP1, TSC22D3, TSHZ3, TSKU, TSPAN1, TSPAN10, TSPAN13, TSPAN3, TSPAN6, TSPAN9, TSPO, TSPYL1, TSPYL2, TST, TTC14, TTC23, TUBG2, TUSC2, TUSC3, TUT7, TWSG1, TXNDC17, TXNDC5, TXNIP, TXNRD1, UBA7, UBAP1, UBAP2L, UBE2D1, UBE2H, UBE2W, UBE3B, UBL5, UBQLN2, UBR2, UCHL3, UFM1, UGP2, UGT1A1, ULBP2, UQCC1, UQCR11, UROD, USP15, USP20, USP53, USP9X, UST, UXS1, VAMP1, VAMP5, VAV3, VCAN, VDR, VEGFC, VEPH1, VKORC1, VPS13B, VPS13C, VPS37A, VPS41, VPS50, VPS53, VPS8, VRK3, VSIR, VTN, VWA8, WDR26, WDR55, WDTC1, WFS1, WIPI1, WIPI2, XG, XPC, XRCC4, YIF1B, YIPF3, YIPF5, YPEL2, YPEL3, YPEL5, ZBTB1, ZBTB4, ZBTB47, ZBTB7A, ZCCHC2, ZCCHC7, ZDBF2, ZDHHC16, ZDHHC9, ZFP36L1, ZFP90, ZFTRAF1, ZFYVE1, ZFYVE16, ZHX2, ZKSCAN1, ZMAT3, ZMYM5, ZMYM6, ZNF106, ZNF132, ZNF133, ZNF177, ZNF18, ZNF217, ZNF226, ZNF277, ZNF280D, ZNF281, ZNF285, ZNF319, ZNF329, ZNF333, ZNF337, ZNF365, ZNF404, ZNF419, ZNF432, ZNF449, ZNF469, ZNF550, ZNF555, ZNF557, ZNF561, ZNF565, ZNF599, ZNF627, ZNF654, ZNF691, ZNF717, ZNF771, ZNF79, ZNF84, ZNF846, ZNF862, ZNF875, ZNFX1, ZNHIT1, ZPLD1, ZSCAN30, ZSCAN31, ZSWIM5
Column: NIHMS33706-supplement-3.xlsx-Sheet1-Symbol
Caption: 961 of which were down-regulated >2 fold were identified; indicated as GA in Tables **S1**

Genes (12): BCL2L1, CCL26, CEBPB, CXCL8, GDF15, IGFBP7, NFKB1, NFKB2, RELA, RELB, SIRT1, TMEM9B
Column: NIHMS33706-supplement-9.xlsx-Sheet1-Unnamed_0
Caption: cytokine IL6 was also up-regulated; IL8 and IGFBP7 were also up-regulated but not significantly (**Table S7**)

Paper: PMC3080811
